Gene lists read by software from the paper's tables and supplementary files (Rummagene). Names were converted to human gene symbols, whatever the organism studied; row order is not kept.

Genes (5): IL18, IL6, IL10, CCL2, IL4
Column: vaccines-13-00459.nxml-Table_3-Cytokines

Paper: PMC12115915
